Paper: PMC10274884 (part 3 of 4)
Gene lists read by software from the paper's tables and supplementary files (Rummagene). Names were converted to human gene symbols, whatever the organism studied; row order is not kept.

Column: media-1.xlsx-HCMP_1unique_NormAbund-File_ID
Caption: MNs (Figure 1B) and a total of 2515 proteins were identified across all samples (**Supplemental Table S1**)  Supplemental Table S1: High confidence master proteins identified in human ALS or CTL MNs (TDP-43-agnostic)
Genes (2486): KBTBD11, CA2, AASDHPPT, ARF5, CRYM, MRPL2, RPL34, ARPC1A, AGPAT5, RBM10, XRCC6, ADD3, LPCAT4, BSCL2, DCN, NUMA1, SIRT2, CAVIN1, PAFAH1B3, ELAVL2, BPGM, SF3B3, ELAPOR2, RPS16, CNTNAP1, ASNS, PSMA6, NIPSNAP3A, H2AZ2, TUFM, ATP2A2, RPS9, ATL1, MGST1, TJP2, SHOC2, EHD2, ATP6V1G1, ITIH2, DHCR7, CLTC, CLIC4, XPOT, SIGMAR1, PRTN3, COX4I1, ANXA1, FLII, NDUFA6, SUMO4, KANK2, DYNC1I2, ERLEC1, COMTD1, ITIH4, BPNT1, TST, RPL13A, USP9X, RPS8, AHNAK, FASN, RAB3GAP2, CRABP1, NT5DC3, RPS25, ATP13A1, VAT1, GLOD4, LDHA, NDUFS8, SMU1, SSR1, MTHFD1L, UBXN4, ABCE1, SBSN, CAMK1D, EMD, NDUFB9, GGT5, AK3, ACP1, NCLN, UBAP2L, MAP7D1, NAPA, KTN1, VAPB, CADM2, STOML2, ABI1, COL14A1, MT-CO3, HSPB6, EMILIN3, MGP, NDUFA5, PTPRA, PPP3CA, GPAA1, RPL13, NDUFB8, HPRT1, PGM2L1, GART, TTC1, WDR7, SUN2, EPB41L2, PEA15, DDOST, CPEB3, RPSA, LGALS3BP, DNM1L, AP3M2, SPART, ERLIN2, SORL1, LAMA2, PSMA5, RDH13, CDS2, SLC25A1, SH3GLB2, UQCRB, RTCB, SERPINA3, NDUFS4, VPS33B, NAPRT, ATP5IF1, NAT10, RPL23A, EIF2B3, DDX6, HADHB, PCBP2, PPM1F, DIP2B, NDUFA9, IGSF1, AAK1, ASS1, MLLT11, EPN1, CPE, ECPAS, SNX18, DHX57, PRELP, MRPS7, SERPINB1, VTN, EIF3A, MRPL38, CBR4, AKR7A2, QKI, GYG1, KRT17, MAP1B, PCYOX1L, DNM2, ARL8B, SLC39A7, PTGDS, EIF3K, SYNGR2, HMGN2, STAT1, BBOX1, SYN1, ATP5PO, S100A8, MAT2A, RAB14, RAB35, PSMD14, C3, PRUNE2, RPL21, PRKACA, NME2, NUDT3, DNAJA1, C9, SEMA4B, GNB5, CLUH, TXLNA, PLP1, RPL19, DAG1, FSD1, SYP, EMC7, PYGM, PC, RPL10A, AMPD2, VPS4A, PGAM1, VPS51, TACC3, HNRNPC, U2AF2, BCAN, STBD1, KRT77, PPP2R5D, THEM6, SRRT, UGGT1, PDS5B, PSMD6, SYNJ2BP, LTA4H, CD99, EPB41, NDUFB2, CTIF, LARP4, KPLCE, SPARCL1, CCDC6, CORO6, COPS3, RPS11, NIPSNAP2, NCDN, SNX20, RPS14, SEPTIN4, SYNPO2, MIOS, RBM14, MFGE8, RAB4B, PPP1R7, COX7C, NDUFA10, CLSTN3, CFAP53, GCA, CPA3, HNRNPR, AMBP, TUBB2B, LRRC59, WDR45B, SUGP2, ATP6V1D, EPDR1, TRIM46, ARL6IP1, C1S, SMAP1, ACAN, SUOX, TF, PEBP1, VPS35, PCCA, APOB, PSMD11, RNH1, RPS19, C1QA, CCT4, MPZ, FBLN1, HADH, VDAC1, NIPA1, ACYP2, LYRM4, SPARC, PPP1R3D, PTPN11, RPL7A, CRYAB, RAB4A, AARS1, EMC8, ZNF326, PABPC4, SYNM, POTEJ, PCBP3, NBAS, WBP2, CCT2, OPA1, DYNLRB2, TAGLN, ALDH18A1, TMX2, SSBP1, SND1, VAMP1, SCO1, CREB3L4, ALDH5A1, TM9SF3, ATP5F1D, PPP2CB, FAM241B, CSK, MARCKS, DDX39A, ATAD3A, PITHD1, HDHD2, STATH, COL8A1, GLIPR2, RHOT1, RAB5C, ENTPD2, GSTM3, COPS6, RAB6D, ANXA5, EIF2S3, LAMTOR3, CTNNB1, PRPH, ARFGEF3, MDH1, HEXA, PDLIM7, LAP3, EHD1, LUM, PITRM1, S100A4, FXR1, GOLGA3, CYFIP1, OXCT1, TMEM35A, B4GALNT1, ECM1, BLVRA, RAB11B, COPS7A, SYN2, COX6C, H2AC21, ULK3, PSMD5, AQP1, SRSF10, DLAT, SLC6A5, TUBB4B, BGN, MTFR1L, UBA52, RRM2B, TXNRD1, VPS26A, SCRN1, TUBAL3, ACOX1, TNPO3, ACP2, POMGNT2, MATR3, HIP1R, PRKRA, PSMA1, EIF3CL, TMX4, NCAM1, B2M, NFS1, ATP5PF, RAB6A, NOL3, BSG, EIF4G3, CAPRIN1, PTPN4, VWA5A, ACBD3, YES1, MRPL47, GDAP1L1, PACS2, PCBD1, UBE2O, CORO1C, MYO5A, CNDP2, CISD1, CAND1, RHEB, PA2G4, FGG, RABGGTA, EEF1G, COL4A3, SRPRA, NDUFV2, NSUN2, DCXR, ARPC5, DDX42, CLIP2, EZR, RAB17, PACSIN1, VAMP7, RRBP1, ETFB, CPNE6, ATP2B4, INA, LDHB, HOOK3, FAM8A1, ACOT9, ATP5PB, DBI, SCAMP2, LNPEP, UBA6, CBR1, PFKFB3, RET, SIAE, PSMB4, MPP2, AK2, CAMK2G, CARD19, ATXN2, SNTA1, ANXA11, NAA15, RCN1, DLST, ZW10, ACAA2, MYO5C, DLD, COL3A1, PPA1, OR7E24, RCN2, PBXIP1, GOT2, IGF2R, STT3A, SEC61A2, MAP1A, SEPTIN11, RAB3D, TLN2, TBCA, FABP5, RPS15A, H1-4, UCHL5, PRPF19, TMPPE, POGLUT1, KIF21A, RAB3A, PHGDH, HK1, KHDRBS1, STK39, DSTN, TFAM, MMGT1, CNTN1, MAGED2, UBQLN1, CRTAC1, NDUFA11, PSMA2, ABCF3, NDUFB3, BLMH, STARD3NL, PRSS1, CAPS, AP1G1, WFS1, PI4K2A, ALDH1A1, TPI1, SSC5D, B3GAT3, GPD1L, GNG7, DBNL, CORO1B, VCP, EEF1D, MBD2, MICU3, CLPB, DPYSL3, ESD, KRT1, CCT6A, SULT4A1, PTGR3, MGST3, SNPH, CDC42, ACAD9, MYADM, CNN1, GRHPR, FLNA, SAFB, IDH2, DNAJA2, MT-CYB, ARPC4, ADD2, UTRN, RNF40, DDX3X, EMC4, TOMM34, OCIAD2, LNPK, MAPRE1, TBC1D9B, LSS, OSBPL8, SEL1L, SLC25A20, UBR3, ETHE1, SNCG, RPS2, RHOB, IARS1, SEPTIN3, CSTA, GSTM2, HUWE1, TUBA8, GSTM1, NSF, BAG6, UBE2K, HINT1, FLG2, ACAT2, ENTPD5, NME1, TPT1, DYNC1I1, KRT7, CYB5B, SMS, FDX2, PLS3, FBLN2, ACADVL, RAB10, ACTG1, LIMCH1, LONP1, SNX4, MRPS26, SPAG9, RO60, PRDX4, MOB1B, PSMB2, SAR1A, ATP5F1C, CCDC47, STT3B, SDHA, ATP13A2, UBXN1, QDPR, COPS5, F13A1, GMPS, NFASC, TXNDC15, ACTBL2, CTSZ, MACF1, SNRPD3, OLA1, LMAN1, NPM2, COLGALT1, PHB2, HNRNPD, YARS1, AFG3L2, TARS3, DARS1, GNAO1, CLGN, COX5B, APP, SULT1A4, YIPF6, NDUFA8, HDAC1, SPATA20, SEPTIN6, FAM234B, SIRT5, EIF4G1, FARSB, ABHD14B, MBNL2, VWA8, TFRC, NDUFB10, DDRGK1, SRSF4, C19orf53, FIS1, ABHD12, TSLIG3A, RMDN3, RBM4, HSPG2, CYRIB, PAFAH1B2, MYEF2, DGLUCY, OLFML3, TSPAN3, KIF5C, AK4, ATP6V1F, GNAI3, PNPT1, SLC4A1, ARL2, GSTT1, MARS1, RPS5, DAAM2, EPB41L1, GPM6B, TXNDC5, SYT1, PSMA4, PSMD9, HPX, KRT14, CSNK2A2, NDUFB7, NUP205, VIM, ALDOC, LCN1, SLC44A2, NDUFS1, PREPL, AIFM1, NDUFS3, ADARB1, COX7A2L, ELAVL1, TERF2IP, ATP5F1A, HNRNPU, MSRA, DPYSL4, MIA3, USP5, PDXP, CAPG, DNM1, PML, SMYD3, PRG4, SEC61B, ZFYVE1, CALML5, GARS1, SERPINF1, PRKAR1B, CLIC1, COPS2, LPCAT2, LOC102724023, TNS1, RAB23, HSPH1, MRPL46, KPNA3, ATPAF1, ADPRS, CMA1, TBCB, CAPN1, PTGES3, CCDC127, MFAP5, AOC3, LAMA5, S100A1, SACM1L, NAP1L4, RPL14, CUL2, TCAF1, EIF4B, DDX17, SPP1, LAMP2, PAICS, LARP1, PAFAH1B1, LRP1, FABP3, CD59, NPEPPS, TMEM109, G3BP1, SOD1, H2BC18, LBP, FAU, RAB18, KCTD12, FLNC, C1QC, FOXRED1, HSPA9, RPL36AL, PPM1A, OMD, CILK1, EFTUD2, AP2S1, KGD4, ESYT1, KNG1, PSPC1, CA1, UBE2N, ENPP6, PDK3, PSMC6, ACIN1, SART3, LMBRD1, EEF1A1, SBDS, WDR13, COMMD3, FMR1, TIMM8A, ENO2, TSTD1, ITGB1, MTARC2, VPS16, TRAPPC5, RPN1, HACD3, TOM1L2, CARS1, SNX6, LMNB2, HSPE1, HEBP2, NT5C, ODR4, FTH1, OXR1, SEC31A, SGCE, PPP1R12C, SF3B2, CCT8, GOPC, FBXO2, TIMM13, GMFB, THRAP3, PSMC1, EPS15L1, MFF, ATP6V1H, VCL, GLUL, DPP6, PSMA7, COPS4, CALB2, AKR7A3, NOLC1, CAMLG, SH3BGRL, TMEM65, STX12, SPTAN1, TIMM50, QARS1, RHOG, FBLL1, GNA11, SSRP1, MAPK1, ACADS, HGS, MAP6, DBN1, GLRX5, LTBP2, SPHK2, G3BP2, RPS12, PRMT5, NPM1, ALDH1A2, AP1M1, CCS, DNAJC6, FTL, DHX30, CPT2, ACTR2, PGD, GPD1, UBL4A, NAT14, TM7SF2, RPL28, ABCB9, PDCD10, ACSL6, FDPS, STK38L, PNN, DYNC1LI1, AK1, SQSTM1, ATP2B2, SF3B1, UQCRFS1, YWHAQ, GAK, PCBP1, MARCHF5, RABL3, RELA, SYNCRIP, APMAP, FAF2, TLR6, SNRPF, NIPSNAP1, TUBB6, LACTB2, TOMM22, GRPEL1, CACNA2D1, HSPA1B, NDUFA7, ITIH1, NUCB2, WDR77, KRT9, LTF, CA8, DCLK2, ESYT2, HTRA2, ACOT13, GPHRB, ANXA7, EIF4H, RAB8A, HAGH, HSPA4L, ILF3, CDC50A, CLTA, PRPF8, SLC25A4, YTHDF3, RPL26, H2BC21, TMEM97, SDHB, CTTN, SNX3, CUL4B, BCAP31, FUCA1, LAMC3, ARSA, DYSF, CLCN6, GOLM1, SUPT16H, NDUFS7, RAB21, AP1S2, PNPLA8, LIG3, FKBP2, HEPACAM, NCEH1, DDI2, LSM12, NID2, OPCML, SRP72, VDAC3, PCYOX1, GLTP, ECH1, USP7, SLC25A25, ITGB4, GOLGB1, SCYL1, TSPYL5, TOMM7, MCU, TLN1, TNXB, SLC44A1, NSDHL, PNPO, PRKAR1A, EIF5A, MAG, ASMTL, SH3BGRL3, PSMD12, PSMB6, GAD1, CAT, TAGLN2, APOE, DDAH2, ACHE, OLFML1, EIF3F, NANS, ATP6V1C1, PABPN1, KRT6B, UCN, NMT2, COL1A2, PLPP6, SERPING1, ATP5ME, LAMA4, MAT2B, EPPK1, COL5A3, RPS27L, NRAS, DYNLL1, SLC30A9, MAPK3, SNRNP70, MSN, GNB2, HSD17B10, CDK5RAP3, ACTB, RPL23, RPL10, GNG12, RPL12, PPME1, FOLH1, NDUFS6, NACA, SRSF6, SGCD, ATP6V1A, XPNPEP1, NNT, CNPY2, TSPO, CDR2L, P4HB, DPP3, HBG1, GRSF1, CD14, FAM168A, SLC25A12, ABI3BP, MTPN, CDKN2A, GSTK1, YWHAB, MYH10, RPL11, RAP1B, CST6, SNRPD1, TMED10, SAR1B, FN3KRP, AIMP2, YWHAZ, MRPS27, PALS2, PKM, PRDX3, EEF1B2, ALDH3A2, SLC1A2, RAB5A, OGDH, CNOT1, ATP1A2, FAM50A, PSMD3, PDIA4, TOMM20, PPIA, TUBB2A, GPRC5A, ALDH1B1, RPL39, ERO1A, GLUD1, CPEB2, SCARB2, RRAGC, RPL5, CTNNA2, S100A9, GET3, SSR4, ARHGAP1, TMOD2, MAPK8IP3, DNPEP, LAMTOR2, PRPS1, ZC3H15, ASAH1, SYNJ1, GGT7, CYBRD1, MRPL15, MAPT, PYGB, SHMT2, ACLY, EIF5, SOD2, NDUFS2, SRP68, HSDL1, HNRNPAB, TSC22D4, PYGL, ASPN, ANLN, RNPEP, MTIF2, F2, COPS8, PFKM, USP46, PHB1, SCFD1, CSNK2A1, FHIT, GRB2, CNP, NHERF1, VAT1L, EEA1, APEH, UBE2M, IRGQ, HNRNPM, RTN3, DPM3, DDB1, AUP1, H2AC20, LAMTOR4, OCIAD1, MRPL19, PDXK, IDS, HSPB7, PIP4K2B, SLC25A6, APOL2, ATP1B2, MFN2, SLC12A2, GFM1, PSME3, GOLGA2, TUBB3, SELENBP1, INF2, PRPSAP1, HMGB1, CDH1, RPL3, HIF1AN, MEIOC, CKB, ACACA, ELMO1, PSMD7, GPX4, TRNT1, STX16, DENR, VPS52, TFB1M, HNRNPA1, TPM1, CALR, TPSD1, EEF1A2, HAX1, IMMT, MTDH, PSAT1, CHCHD6, ITPKB, STRAP, CAMK2B, UQCRC1, AHCYL1, ACADSB, MYL9, UBE2D3, CPD, FDFT1, RPL30, TPPP3, CUTA, BAHD1, HABP4, DDAH1, DDX23, RPS6, SEZ6L, CKM, HDGF, NEFH, ETFA, PMPCB, JAM3, NOP2, ALDH2, RPL18A, CAVIN2, COX7A2, CBS, ITGA6, TBCC, NPTN, UTS2, GDI2, SLC6A11, NUDT5, SON, ALAD, PAK3, GNAI1, SNX27, KRT10, CAMK2A, TPR, MOGS, LSM14A, KCNA2, VAPA, LSM8, HSP90AA1, ANKH, NQO1, USP11, PHKB, HSPB8, NOP58, ADRM1, RMND1, HSPB1, SOD3, CASP14, ABHD10, TMED7, COL12A1, PHYHIPL, TWF2, PRPSAP2, OPA3, FUS, LUC7L2, NCAN, ACOT1, COPB2, PMP2, CTNNA1, UQCRQ, CAP1, CDK5, TKT, CRMP1, SYPL1, PMVK, PURG, ADAR, FLG, SKIC3, TTYH1, DGKE, GPI, GNB1, ALDH3B1, GSDME, COASY, MYH14, ZZEF1, UNC119, ARL3, UPF1, PPT1, MRPS9, RPL6, FKBP3, KIF1A, DNASE2, TK2, LMNA, IQSEC1, MRPL39, KRT78, RAB2B, FKBP4, NCSTN, VWA1, HSP90B1, MRPL43, MOBP, SLC25A24, CADPS, ELN, PPP3CB, MPST, CCAR2, BAG3, LSM3, DIABLO, PHF24, PNMA8B, ARFIP2, XPO1, CASKIN1, FBL, RALA, PLCD1, SLC35F6, EMILIN1, ARL1, SERPINB12, HNRNPH1, CERS1, PPTC7, OGA, IARS2, TUBA4A, RPLP2, EIF4A2, GFAP, PTRHD1, MBNL1, PRDX2, ERH, DCD, NUCLEOLIN, FAM3C, UQCRH, VPS45, TRAPPC1, PGRMC1, PYCR2, PFN2, SLC75A1, TGFB1I1, TXNDC17, RPS20, FKBP8, FLOT1, IQGAP1, GMPR, LYPLAL1, NEMF, MAOA, NAMPT, ACAA1, SRSF3, EPM2AIP1, CHAT, GAA, H1-2, SERBP1, APCS, NOVA1, HSDL2, PCYT1A, RPS26, PARP1, RAB1B, VPS26B, MTX2, PRCP, KHSRP, MVD, RPL37A, IPO7, UQCR10, GSTO1, KLC1, NDUFAF3, NDUFA2, TECR, PLIN3, TMTC3, ATP6V1B2, SNX2, CAMK2D, HMOX2, HSPA8, ADAM23, SMARCA4, PGM1, UBA2, NID1, SEC22B, APPL1, C4A, LAMB2, TPH2, NIPSNAP3B, PEPD, PFKL, ATP5PD, ELOC, GNAQ, LSAMP, CLSTN2, JAGN1, ANKRD17, DDX1, REEP2, TFG, TIPRL, APOA1, ATIC, HSPA2, GAPVD1, GRK3, PLXNB1, HTT, RPL31, MLIP, SLC25A5, RPL36, OTUB1, TKFC, PSMA3, SERPINB6, COL15A1, SFN, ANXA3, SHPK, PSAP, SLC2A3, DECR1, SORBS2, ATP6V0D1, EIF3D, CAP2, POLD2, HNRNPDL, SAA2, GSN, GPS1, M6PR, TRAPPC3, MATN2, CYB5R2, VSNL1, MRPS34, SUCLG2, SEPTIN8, MLEC, TOMM5, HNRNPH2, WARS1, NDUFB5, HDHD3, LETM1, FGF1, REEP1, NDUFS5, SCD5, MRPL23, YWHAH, CD47, GNPTG, SRI, DYNC1LI2, TRIM2, IGLL5, MRPS23, RAD50, ADH5, NACAD, NPC1, SV2A, PLEC, NUDT16, PSMD2, PPM1E, PIM1, VPS53, GDAP1, NIBAN2, ELOB, RANGAP1, GDI1, ARF3, KRT74, RPS21, FBN1, PSMD13, EIF2B5, ADAP1, HADHA, TINAGL1, PSMB5, KRT8, SYNGR1, ATP5MG, PLD3, TAPT1, MLF2, MT-CO2, ME3, SEC23A, ALB, SPTA1, RBFOX2, ANK1, S100B, CPQ, SRSF1, PFKP, ATP5MK, CBLN1, YWHAE, MYH9, MAP1LC3B, DMXL2, CAPRIN2, EIF3L, RABAC1, MTHFD1, TMED4, EIF3M, PRDX1, RBBP7, RAB5B, NLRP13, TGFBI, SLC1A4, LAMC1, SEPTIN7, DSP, SLC27A4, ACOT7, SUB1, BIN1, ACSS3, DNAJC7, COPB1, THBS1, DYNC1H1, LRRC47, DRP2, EIF3G, PPP1R12A, GRIA4, GUK1, DNAJB11, RHOA, SUCLA2, ARHGAP44, CPT1A, GHDC, CAPZB, PUF60, NAPB, FMNL3, AGL, GANAB, HNRNPA2B1, ACAT1, RPN2, SLC25A13, ECHS1, IDH3A, BEST4, ARCN1, ATP6AP1, HAPLN1, ATP1B1, CDC37, TNR, PROCR, SMAP2, SNAP25, G6PD, LMAN2, OAT, TRIM36, FAHD2A, LANCL1, AGRN, FAM174A, SLC41A3, COG3, PTGR1, DCLK1, VAMP2, EIF2S1, SEC24C, NDUFB11, RUNDC3A, STIM1, TGM3, SIRPB1, MAP2, EFHD2, CYB5R3, CMTM4, NDUFAF4, HAPLN4, RTN4, DNPH1, PSMB1, KIF2A, SRSF11, PHYHIP, PCCB, CS, CRK, HSPA6, HLA-B, ABI2, CRYZ, LMF2, SFXN1, HSD17B4, TPP1, PPIF, EIF3I, HSPD1, UBE2V1, ERMP1, ARRB1, NCAM2, PCMT1, PTPRE, CASK, SFPQ, FKBP9, CALD1, ATOH1, GMPR2, AP1B1, XRCC1, CSTB, STS, HYOU1, H3-7, EXOC3, ACY1, COL6A3, COTL1, DKK3, RRAGB, ELAVL3, HEBP1, IGSF8, ATP1A1, MTSS2, ADK, BZW1, PACSIN2, COA3, BDH1, MYH11, USP10, BTF3L4, LAMP1, DDX5, STXBP1, SSB, AIP, LMNB1, TMEM33, TPM3, PGM3, KCNB2, PADI2, LAMP5, MRPL58, GNAS, SPTBN2, MYO1D, FHL1, PIP, RBM25, ARPC5L, GBE1, CSDE1, FGA, CKAP4, CHMP5, MECP2, MACROH2A1, ANXA6, ACSL3, IDH3B, FAM162A, CMPK1, RABIF, ASPH, TMLHE, SCO2, NUDCD2, MTX3, CAMKK1, EIF3E, COPG2, WASHC5, FN3K, RPL27A, DNM3, SEC24B, VPS39, SNAP91, HP1BP3, CAPZA2, COL2A1, DFFA, D2HGDH, PFN1, COL21A1, SERINC1, APRT, CLCN7, SRRM2, DTD1, DOHH, MRPS28, STX7, TUBB, ACO1, SEC11A, HSPA12A, TCP1, KNDC1, SLC4A4, CST3, PIGK, STX1B, SNAPIN, CHL1, RRAS, HSP90AB1, SCAPER, GLO1, DPP7, RPL38, GRIPAP1, NUDC, KIF5A, COL11A1, KANK4, FAM120A, CTSB, CORO2B, CCT7, MYL12B, ADD1, NDUFV1, PGK1, HNRNPA3, FAH, RAB1A, MRPL17, RDX, VPS33A, GSR, FDXR, PSMC3, PTDSS1, RPL7, CFH, EMC10, RTCA, GIMAP4, EIF3B, CHMP2A, STMN1, GGH, RABL6, RPRD1B, FARSA, UQCRC2, MPO, OXSR1, SFXN3, ERP29, TBC1D15, NEFM, UBE2L3, NDRG1, TMEM205, EIF2S2, RGS6, LDAH, DNAJB4, ACTN4, APOD, C11orf68, NOP56, NAPG, HDLBP, SPTBN1, STAU1, CLTB, FXR2, SFXN5, QPRT, ISOC1, ARFGEF1, COX5A, TNPO1, ISYNA1, NENF, RPS7, SPTB, CLVS2, ERMN, MT-ATP6, HSD17B8, VDAC2, EEF1E1, ALYREF, RSL1D1, MVP, MRPL18, SLC35B2, NUCB1, PLLP, SCG2, ALDH6A1, TRAPPC4, RUFY3, PRXL2A, ETF1, DNAJC10, SMARCC2, COPA, DCTN3, FOXF1, PGLS, NAXD, TXN, TMEM167A, PSMD1, GNG2, SEC23IP, RPL32, MT-ND5, ARL6IP5, SEC62, PSMC5, SCAMP3, RPS3A, AZGP1, SLC25A36, JCHAIN, PDHA1, CSRP1, SAA1, RUVBL2, KPNA1, RPL35, IDH3G, MTCL3, COL6A1, UBA1, TMX3, USP14, SAMM50, OGN, PDLIM5, NIT1, DCTN6, LACRT, PALM, LGI3, PDCD6IP, MYO18A, CLPTM1, HNRNPL, MRPL4, BRI3BP, RTRAF, HECTD3, PFDN6, MRPS22, CLU, CYCS, DNAJB2, EPB41L3, CRKL, ECHDC1, SNX12, EMC2, AHCYL2, ACAD8, HNRNPK, UCHL1, IPO9, RRS1, BKGD, NAXE, VARS1, DDX21, FUNDC2, MIF, SCCPDH, PDCD5, CHCHD3, LGALS1, MT-ND4, ARPC2, RPL35A, PRDX6, TOR1AIP1, SLMAP, A2M, GAP43, ACTN1, RPL29, CHP1, LYZ, CORO1A, H1-5, DCTN1, SUGT1, KRT18, HBB, TARDBP, AP3B2, SUSD2, SLC25A11, CBR3, UFSP2, HMBOX1, HSD17B12, SNRPE, SRSF8, FAM120B, RAP1GDS1, SRPRB, TALDO1, STMN2, SLC2A6, RPL17, PRKAR2A, SNRPD2, ADSS2, HPCAL1, DAO, NDUFA13, TLCD3B, TUBB4A, VCAN, MDH2, GPHN, MECR, TMT1A, NEFL, ATP5F1B, EEF2, PAPSS1, SERPINE2, PLA2G2A, PTPRZ1, SKP1, ILF2, ALDH7A1, NTPCR, P2RX7, PITPNA, HINT3, YWHAG, LIN7C, SET, FSD1L, SPG7, MYO1C, RPL27, GCAT, EHD4, DDT, POR, GPR37L1, GADD45GIP1, NDUFA12, AP2B1, CPEB4, ITGAV, HIGD1A, PURA, CFL2, COQ10B, XPO7, SSR3, SEPTIN2, DNAJC11, TBCD, ABHD16A, MTCH1, ENO1, LLGL1, GALNT2, RPS18, NDRG4, CSE1L, NTMT1, ALDOA, ASPHD2, TPM4, RPS24, NUDT19, PLEKHB1, TMCO1, LRPAP1, PPAT, PIP4K2A, DCTN2, POLDIP2, TMED9, LGALS8, TM9SF2, DMTN, ME1, CCT3, GOSR2, RBM3, MARCKSL1, HNRNPA0, AP3D1, RALY, TMEM245, DIRAS2, YKT6, EBP, RPS23, RPS4X, EHD3, CAV1, DPYSL5, CRAT, SNRPA, HMGB2, FBLN5, UBXN6, LGALS3, DAD1, SLIRP, PDIA6, ADAM10, BTF3, RPEL1, TSN, RPS17, SARM1, IGBP1, PARK7, NES, RACK1, MAPRE3, NOMO1, ACTR1A, RABGAP1, PRX, ISG15, ERP44, TWF1, PSMD8, USO1, GHITM, FARP1, CEND1, SRP14, WDR37, ASPNAT, PRKCA, MAPRE2, C1QB, GSTP1, PREB, RAC3, ACSF3, ARPC3, RPL18, IVD, HIBADH, SVIP, CTSG, MAP4K4, EPRS1, ALDH9A1, DSG1, ATP6V1E1, TPPP, GPX3, COX6A1, CD81, CMBL, MMAB, OPLAH, KPNB1, PRKDC, CYC1, PPIB, TAGLN3, MMUT, TOMM70, EIF4G2, VGF, PDIA3, HSPA4, LRSAM1, CRYL1, CISD2, CTBP1, NAGK, NARS1, HARS1, ARF4, HAPLN2, MICOS13, SYT2, TPM2, FMOD, RPS3, BASP1, COL4A1, CAVIN3, MAOB, H1-0, RBMX, STAT3, CAPZA1, PSMC4, TOM1, ETFDH, TRA2A, GLS, FH, SYBU, ASRGL1, SNCB, GSDMA, NOVA2, ROGDI, DHRS7, GPX1, HNRNPH3, RPL22, MAP2K4, C11orf98, SNRNP200, HP, DST, RPLP0, CALU, GLB1, EFHD1, AP2M1, SLC18A3, LAMB1, RPL36A, LHPP, PLAA, RAB11FIP5, TUSC3, SRSF7, SLC3A2, GORASP2, RAB3C, GALK1, RBP1, COL28A1, RARS1, HBD, ANXA4, SYNGR3, COPG1, MT-ND6, EIF4A1, AHSA1, EXOC8, BLOC1S2, RAB7A, TJP1, CIRBP, YARS2, ABHD11, ITGA7, FABP7, PRKACB, BRIX1, VPS18, ANP32A, CANX, MAP2K2, DHX15, EIF4A3, PRDX5, ELANE, RAN, RTN1, ATP9A, SLC22A17, LCMT1, RPS10, MTCH2, PABPC1, COPE, TM9SF4, EIF2AK2, CACNB3, RNF103, ALDH1L1, INPP4A, PGAP1, C1QBP, EIPR1, VTA1, SDHAF2, PRR4, RELCH, ANXA2, HNRNPUL2, GAR1, PPP1CB, HIBCH, NRCAM, EIF6, GMPPA, RAD23B, RBM39, MRE11, SLC25A10, SDR39U1, LARS2, COL6A2, MCAM, GAPDH, U2AF1, AKR1A1, ACTR3, PNP, PDXDC1, EPHX1, NONO, CPNE1, CACYBP, SLC9A6, ME2, EIF2B4, AKR1B1, ITIH5, LARS1, GABARAPL2, PNPLA6, GSS, MCCC2, HSPBP1, VMP1, EMC1, UGP2, PTMA, SLC14A1, ALDH4A1, SDC4, HLA-A, SARS1, PSMC2, PIGS, DHX9, ISOC2, PRKAR2B, FN1, S100A6, ZFR, AUH, UCHL3, BLVRB, AQP4, GNA13, CTNND1, SRM, ATP1A3, C8orf82, GBA2, PEX5L, SORT1, OSTF1, ATP5MF, SERPINC1, FLNB, PRPF6, MBP, NDUFC2-KCTD14, SNRPB, ENOPH1, RER1, NDRG2, RPS13, AKAP12, CLASP1, RPS4Y1, TTC9C, FSCN1, ACSL4, SUCLG1, PDHB, SORD, RPL8, SPR, PRAF2, NADK2, THY1, WDR1, VTI1B, SH3GL2, PSD3, KRT5, APOO, RAB2A, GLG1, BDP1, STARD9, GNL1, KRT2, AHCY, PTGES2, PRKCSH, NIT2, SEC13, TOLLIP, MYLK, KPNA4, CALM1, TPD52L1, RAB6B, PDHX, ACSBG1, CCT5, KCNC3, NSFL1C, CRELD1, NUCKS1, MX1, DMD, GAN, BBLN, ALCAM, TMOD1, RPS28, PDE1B, FLOT2, COL4A2, ACO2, PLCB1, TGM2, COX6B1, TRAP1, IDH1, STK11IP, HMGA1, ACADM, EIF2A, CD44, KARS1, CAPNS1, PRNP, COL18A1, MAPK9, GPD2, LAMTOR1, PRRT2, PPP2R2D, PRKAA1, TPD52L2, ANKFY1, SRPK2, CNTN2, LAMA1, VWF, SERPINA1, CARNS1, SRSF9, BCAS1, UFL1, EPB42, RPL4, TUBA1A, VPS29, CAPN2, BCLAF1, SLC25A22, SARS2, FGB, GPNMB, SLC2A1, PSMD4, RDH14, ARMCX3, PITPNM2, DNAJC3, TPRG1L, CPNE3, SERPINH1, SAMHD1, FDX1, BRK1, SLC25A46, PPP2R5B, ARHGDIA, ARG1, SCRN2, MYL6, SUMO1, NDUFB4, ENDOD1, CHERP, REEP5, CTSD, PLCD3, SNU13, STOM, GDPD3, TTC17, ERGIC3, TNC, ADPGK, DEK, RRP12, UBR4, STAU2, HLA-DRB5, DSC1, SYN3, SEPTIN9, RIDA, MIGA1, DNAJB1, ANK2, PGRMC2, RAB8B, RETREG3, CAPN5, OGDHL, NBEA, DMKN, TCP11L1, RPL15, SERPIND1, CMAS, SPCS2, COXFA4, ELAVL4, RPL24, TMEM11, BDH2, GSK3B, PDCD6, RUVBL1, AP2A1, H1-6, PCYT2, IPO5, CD9, XRCC5, PPP2R1A, ATP6V0A1, TUBG1, MFAP2, SRCIN1, EML2, DCAKD, TXNDC12, CPSF6, MICOS10, LRPPRC, SCIN, SLC25A3, HACL2, HSPA5, STX8, NCKAP1, PLPBP, MUCL1, DPYSL2, ABAT, PRMT1, DNAJA3, PIN1, PLBD2, AP2A2, LCP1, GOT1, RPLP1, BCKDK, PPP2R2A, CFL1, HLA-DRB1, AKR1C1, C4BPA, SLC1A3, COL1A1, AIMP1, FUBP1, WDR18, CYB5R1, CHDH, NDUFB1, DPT, TRA2B, KIF3A, PCSK1N, BCAM, TARS1, L1CAM, SLC12A5, CADM4, ACTR1B, DRG1, STUB1, LOC102724197, GNAI2, NAP1L1, ACTA2, GNAZ, STIP1, OMG, MOG

Column: media-6.xlsx-FoldChange_TDP43pseudotime-CTL; media-6.xlsx-FoldChange_TDP43pseudotime-Unnamed_12
Caption: MLD vs. MOD, MOD vs. SEV (Figure 3C(iii, iv), Supplemental Figure S5) (Supplemental Tables S3-**S6**)  Supplemental Table S6: “Early” and “late” subsets of differentially abundant proteins in ALS MNs
Genes (1517): OLFM4, SLC44A1, MYH1, LETM1, RFK, LYRM7, SUSD2, EHD1, TMOD2, EMC10, BASP1, LUM, SYPL1, CPT1A, DHX15, SPCS3, TTYH1, EIF3K, CRKL, HDHD3, SFXN4, CDS1, DMBT1, BCAP31, IGF2R, C6orf58, RAB17, CFB, LSAMP, UQCC2, ERP29, MBOAT7, ANXA7, ATP5PO, NOP58, CNPY2, RTN1, PACS1, SELENOF, CRIP2, EIF3B, MFN2, KIFAP3, GNA13, OGA, C1QBP, FUBP1, UBE4A, TUFM, OTUB1, PLPP3, CAPG, AQP4, ATP6V1D, PDIA3, NDRG3, NT5C, U2AF2, GANAB, PGAM4, TNNI2, MPC2, RMDN3, PREB, TECR, BRK1, MAP1B, CNTFR, RO60, MYL6, STX4, LAMP5, ENPP6, TOMM34, MVP, FYTTD1, RALB, SRP68, DCD, ERP44, MYL1, LDB3, EMC1, VDAC1, PARK7, NCLN, MIEN1, HOOK3, CKAP4, DCXR, PTGR1, GDAP1, TOM1, SPTA1, NIT1, NUDT3, LY6D, RBX1, MYH2, CKAP5, SYAP1, PEBP1, SON, ACOX1, UBXN1, HADHB, STRAP, CALD1, MFN1, MTCL3, KRT83, NPM1, SV2A, ECM1, BNIP3, TRAP1, POF1B, PALM2AKAP2, RBM4B, ACSL6, NPTN, SEC13, SFXN1, ALYREF, SOS1, REEP1, DYSF, ALDH2, AP2A2, NMT1, P2RY12, USO1, ACSL3, CHP1, FMNL2, UCN, RAB4B, ANK2, HEBP1, PPIF, SLIRP, WBP2, VPS45, NFASC, HNRNPM, DDX46, PDXK, RAB6D, COPS4, TPM4, BLMH, MAPT, TPR, FAS, PSD3, TLN2, ARL8B, PGM2, GFM1, NENF, VAC14, CD47, PEX14, KCNC3, SDHB, DNPEP, NEMF, ARL2, RAP2A, PA2G4, NBAS, PTMS, PHB2, CTSA, BDH2, ECPAS, GSDME, PRDX4, UBE2K, PYGL, DSG1, CTBP1, MIF, MYO1F, DEFA1, MAIP1, CCDC6, RCN3, GSTO1, HARS1, CSN3, TIMM29, DLG1, SRSF2, CYB5A, RHOG, ACAD9, EIF3M, BIN1, CLVS2, PABPN1, PABPC4, CALB1, PRDX6, MECR, PYGB, RAB14, MTDH, TACO1, PURG, TPGS2, RGS7, COPG1, SCD5, UFL1, CADM3, RHOT1, ELOC, CBR4, IDH3B, UBA1, BAG6, ANXA1, CD151, MYO5A, SEMG2, NUMA1, TMX1, STS, QDPR, CAV1, MSH2, STK39, RRBP1, APEX1, SLC44A2, NAA15, CD63, EIPR1, SCN2A, SF3B1, APOD, SNRPD1, SYNPO, PTGES2, NTPCR, IST1, SEPTIN5, PGM3, TIMM44, PCCB, ESYT2, CLPB, ARF4, BDP1, VPS29, PCCA, COTL1, ENAH, SEPTIN9, FABP5, REEP2, PRRT2, KDSR, KLK3, FHL1, MOB1B, PABPC1, NME2, ESYT1, SLC25A6, RPN1, RAB5A, TGM3, EBP, HINT3, UTRN, IDE, CNN3, GSTM1, LASP1, FKBP3, PLCD3, HNRNPL, NAGK, CDS2, TMED7, EFHD2, NOP56, CD82, SYNC, NSF, CSE1L, MIGA1, COX6C, ANXA2, UBR4, NAMPT, CD9, PRDX2, DNM2, UBE2M, XRCC5, ARPC2, GSTZ1, FIS1, AP3D1, KIF5C, GNAZ, FDX1, ACAD8, SRP14, SAMM50, WIPI2, TNPO2, KIF3A, PSMD5, SNTA1, SNRPD3, DCLK2, PHF24, JAGN1, CYB5B, GET3, TIPRL, EWSR1, HSPB6, CCN6, KRT82, ARSB, HINT2, ETHE1, FLOT2, MT-CO3, ERVMER34-1, MRS2, BCAM, DECR1, ECI1, PLOD3, DMKN, SFXN3, CD46, LYPD3, TSFM, FAAH, FSD1L, CRBN, P2RX7, SCYL1, SCN4B, C1S, FAHD1, KIF7, RBM8A, KYAT3, WDR37, MICOS13, STX7, PGK1, PEF1, RAB1A, EHD3, UBE2N, GNPTG, GNAS, STAT1, NFS1, ANXA6, HAGH, GSK3B, PTMA, CMC1, AMBP, ARFGEF1, GOPC, ACOT8, SUPT20H, RUFY3, TPM3, NME1, CENPU, SRPK2, PGM1, FN1, TPD52L1, COPS7A, IDH3A, SCRN1, UQCRB, CLINT1, NACAD, REEP5, PLEC, ABCA2, MMP9, MANF, COASY, MYO6, PRDX3, PSMD2, MAG, KLK7, C4BPA, PRDX1, PHPT1, GPD1L, IGSF8, RBM3, ACOT1, PYCR2, HNRNPD, PSME1, NOMO2, GFAP, PDIA6, PRKRA, AOC3, GGA2, BTF3, THY1, GMFB, RAP1B, PTPA, CBR3, UQCRQ, CYRIB, TNNT3, TRA2A, PCBP2, SNRPD2, MYH11, OPLAH, CHMP3, ARRB1, THEM6, RAB8B, DLD, GMPR2, DCTN4, WDR13, DDX17, COX7C, LMNA, KPNB1, SRSF1, B3GALT4, RAB6A, PPIL1, RTCA, LRP1, CNN1, EGFR, EIF3C, PLIN3, GPNMB, FXYD6, MYH14, CMBL, AMPD2, UCHL5, CADM1, HEXB, MMGT1, UQCR11, VDAC3, SNX5, GNL1, FNTA, AGL, ARL3, ATG3, XIAP, RAB1B, GPHN, MYH9, CDR2L, VAPB, C1QB, CMC2, RCN1, DPP3, CSRP3, PEPD, IDH3G, CPEB2, PPME1, IPO9, OMG, LYRM4, ETFA, PSMD8, GPM6B, TIMM50, ATOX1, ATP6V0A1, NCAM1, HADHA, ACTG1, FARP1, TWF1, PCBP4, OPA1, LGI3, ASAH1, PPM1F, FLOT1, BTAF1, CUL2, GPX1, TMPPE, TMOD1, VPS50, VPS18, STMN1, GSTM3, NUCB2, SLC1A4, MPC1, NCOA5, ACTN4, BCAT1, TAPBP, BPHL, NUCB1, VAMP1, ZNRD2, NUDT5, NCKAP1, ALDOA, NUTF2, FBLN1, WDR1, EPB41, SLC32A1, ALDH5A1, PODXL, UPF1, PKP1, DSC3, RAB18, CAP2, WDR77, SYN3, TNPO1, HABP4, CPNE3, GNAQ, CAPZB, NOVA1, VTA1, HACL2, UFM1, PPIA, DBNL, CAMP, SRSF3, MFF, SF3B3, IPO5, CD44, RALA, RAB21, DRC4, DPP6, SLC26A3, ALG2, NOVA2, VDAC2, CD14, TUSC3, VWA1, AP1B1, PRELP, CPNE6, FXR2, UBA6, TIGAR, VPS11, CUL1, RCN2, DDX3X, BANF1, OLA1, TOMM40, CLCN6, GLOD4, DDX42, CLCN3, NUCKS1, VGF, STUB1, PTGES, MCAT, GLRX5, C1QC, KIF2A, LAMP1, SRPRB, AGK, SYT11, ZW10, SPAG1, TAPT1, APOA1, PMPCB, GRB2, TPPP, HPRT1, COX5B, ARCN1, SACM1L, CISD2, RAB3C, HSD17B10, RACK1, VAT1L, SCP2, CNDP2, SPRY4, STIM1, EPPK1, YKT6, ELMO1, MOGS, UQCR10, PNPO, KIF5B, NDRG2, LMBRD1, CADM2, NEFM, KRT84, GIT1, IDS, SCG2, STAM, NCAN, RPN2, PRKAG2, CAP1, GRIA3, ACBD3, CHDH, NTM, ATP5PD, CDC42, SIRPA, XRCC6, ACYP2, TBCC, ISYNA1, SPAG9, EXOC3, SPRR3, MESD, COMT, SACS, DHX36, DHX30, CALB2, FBLL1, MYADM, SVIP, SRSF4, SNX1, KCMF1, S100A6, RPL14, NEFH, MATN2, BST2, PEA15, ILF3, DHRS7, G6PC3, NDRG1, TMCO1, RHOT2, PCBP1, GNAI3, MT3, NID2, HNMT, OXSR1, CD99, CERS2, EIF3F, AP1G1, CBLN1, SQOR, CLDN1, RAB2B, S100B, ADH5, MYO1D, MBP, BAG3, PIN1, ANLN, TFG, EMC3, PTBP2, GSTP1, SKP1, FKBP9, MMRN2, CDC42BPB, FLNA, LDHA, OXR1, GDPD3, PDK2, QSOX1, CLCN7, MT-CYB, RTRAF, G3BP2, FABP7, RAB10, CALM3, STBD1, AP1S2, PRKDC, SERPINB2, RTN3, ATAD1, TFRC, RRP12, HBB, AIFM1, AQP1, PRMT1, HGS, TPH2, NPM2, BDH1, AIMP1, GRHPR, TPM2, HLA-A, MBNL1, ADK, HSPB1, HBE1, VAPA, PPP1CB, ERBIN, EPB42, SLC30A9, SNAP91, CSN2, FLNC, CDSN, CISD1, HNRNPR, IPO7, DMXL2, FXN, TPRG1L, GGT5, PSMD4, APOO, DCTN3, EEF1D, ANXA4, KRT7, CLIC4, PRRC1, PPID, HECW1, ANXA5, BZW1, SND1, ABCD2, RAB31, POTEF, GRSF1, GMPR, TF, TPP1, FBXO7, NQO2, VAT1, ACAA1, VBP1, SYK, KHSRP, SRSF9, XPOT, GFPT1, MFAP2, ABCE1, PMVK, C1QA, OCRL, TYRP1, COPZ1, CPNE1, TLN1, OAT, ITIH2, COPA, PRG4, PGAM2, COPS5, TPP2, SNX27, PLCD1, MAPK8IP3, ATP6V1F, MTCH2, ARL1, TWF2, SYTL4, FKBP2, EEF1B2, ACLY, APOA4, GPAT3, F13A1, FAF1, SYNJ1, PRTN3, AP3M2, EIF3L, VWA8, STAU2, RABL3, RTL8C, CALR, DCTN1, PYGM, ISCA2, PGAM5, SLC14A1, RELCH, XPO1, GALK1, MECP2, PIP, ASPA, MGST1, MNDA, TMEM35A, EPM2A, SUGP2, VPS52, PIGR, LSM12, EEA1, DCTN2, PADI2, RDH13, MTX3, AHSA1, OGDHL, KRT86, GYS1, TOMM20, PPOX, NCS1, LZIC, SAR1A, TJP2, HBG1, TMX3, MYO1C, SPTBN1, MYO5C, UBA3, AMPH, MARK2, ORM1, VPS4B, COX7B, PPP5C, CALU, SFPQ, DAO, MEAK7, ITPKB, PDIA4, SDHA, HLA-B, CLIP2, RENBP, PPP1CA, EIF3J, DHCR7, AP2S1, SFXN5, ACTN3, ERH, TNNC2, PARP1, ACTN1, MTX2, BPNT1, ANO10, SNX3, ITIH1, STAU1, CDC37, STX16, UQCRC2, USP9X, TMEM120A, ACY1, BPI, LIMS1, LARP1, CNTN1, SAR1B, KPRP, CPEB3, OXA1L, TPD52, PURA, TGM1, UQCRC1, UFSP2, HINT1, NDRG4, STX12, MAP1A, VAMP2, LDHD, PARVA, CDIPT, ACADM, STX8, SSBP1, HDHD2, ITIH4, PHGDH, TRIM28, CPT2, LAMA4, RDH14, AHCY, SRPRA, PSMD1, CREG1, KIF4A, NONO, KIF5A, COPS8, GDPD1, NOLC1, HSDL2, PROCR, CYCS, RAB5C, ITM2B, GNA11, TAMM41, FAF2, HIBCH, UCHL1, MLF2, DCAKD, NDE1, GLIPR2, CORO6, MYH7B, STIP1, KPLCE, ECEL1, UBA5, NRCAM, SYN1, ARF1, ISCA1, AP1M1, MEST, EEF1G, ATXN2, PSPC1, FUS, HSPB8, LSS, AHSG, KLC1, CDK5, APOE, JAM3, CLU, TBCA, LMAN2, ATP5ME, COPE, SMTN, GNAO1, STT3B, TXNRD1, BSCL2, G6PD, ISOC2, EMD, SV2C, PGS1, MYOF, HNRNPU, CBR1, RAB35, PRR4, RTCB, SDC4, ALCAM, WFS1, RAB3A, FLII, COQ8A, RAP2B, A2ML1, EPDR1, PIGK, SCFD1, H2AZ2, BCAS1, MLEC, RAB23, ERO1A, CSDE1, PTK2, ZYX, NOL3, SORBS3, TPT1, ITPK1, GGCT, LAMB1, MUCL1, SCFD2, CTSV, SEPTIN6, SEPTIN3, ACOT7, NACA, KANK2, PDCD6, FERMT3, RRAGA, DRG1, APOB, EIF3A, CSNK2B, COX5A, EXOC2, PLD3, MAT2B, STMN2, CRYAB, PPM1E, MCCC2, LAMA5, UBXN6, CADM4, HACD3, TSN, P4HB, FDPS, GGH, HK1, KIF1A, PPP2R1A, PLIN1, NPC2, AGRN, DHX9, MAP4, NCAM2, GPD2, DFFA, PIM1, PSMF1, ATP5PF, PLLP, WDR45B, DDAH2, G3BP1, RNF40, VPS35, TFAM, DCN, ABCF3, ILF2, DTNB, DUS3L, UMPS, LMNB2, ALDOC, PPIB, ABCF2, ADD1, BNIP1, ACSF2, MX1, HNRNPK, THOP1, TRIM3, GNB5, SIAE, SBDS, PGAM1, CROCC, LAMP2, RHOA, PCBP3, COA3, RDH11, ACBD7, VCAN, C2CD2, GNAI1, PSME2, EIF3H, FBXO2, DMAC2L, CZIB, TBCD, ISCU, BCAP29, COG1, CRYM, HSPA9, NID1, PTGDS, CUL3, MYO9A, TRPV2, ZG16B, RIDA, DIP2C, SEPTIN4, KCNA2, ELOB, PDE12, ILK, GNAI2, VPS51, MLC1, MXRA7, PRDX5, SYT2, HSDL1, QKI, GPX4, AZGP1, MGST3, CD59, OPA3, ARF6, LMNB1, EIF3D, TNNT1, MOBP, TIMM9, CCT6A, CRYL1, FKBP8, ARL6IP5, MMAB, RSU1, LHPP, DTD1, CSRP1, EMC8, NUBPL, LYPD5, RHOC, ITIH5, DNPH1, MICU3, AAK1, GAA, TPM1, MACF1, HMOX2, BLVRB, SRC, SERPINA1, ABCG2, TPPP3, RBM39, CD109, TBCB, LACRT, ASPH, DDX5, EHD2, SMAP2, ODR4, HTRA2, SEMG1, EEF2, MAP6, GALC, FGF1, PUF60, FAM3C, YIPF6, FAIM2, SYNE1, SARM1, RRAGC, TTC1, SRPK1, ACTB, MPI, PRPF19, KCNN3, APOL2, HUWE1, LYNX1, CHID1, CTSG, AP3M1, MTPN, NIT2, PFDN5, GSTK1, NCEH1, ELAVL1, STOM, PLCB1, GHITM, PALM, RHEB, DDOST, SKIC3, ANKH, ABCB9, FKBP4, FMR1, RAB2A, RAC1, SNX6, LAMA2, EXTL2, BCAT2, TGM2, MTCH1, UBE3C, L1CAM, PTBP1, DAD1, WASF2, TMED2, CPEB4, HNRNPC, DDAH1, CRK, RAB5B, EXOG, TTC17, COPS6, ACOT9, SULT4A1, PEX5L, CYRIA, PFDN6, KTN1, PPT1, AP2B1, PTCD3, MOG, SAA2, STAT3, SEPTIN7, PIGS, CSPG4, PON2, VTI1B, PPP1R12A, GSTM2, NBEA, EEF1A1, SYN2, GAN, KRT36, AIP, CKLF, PTGIS, TRIM2, TMLHE, KRT34, APEH, DDX6, IGLL1, TKT, SRP72, PAK3, SBSN, RER1, LSM3, RTN4, FXR1, SNX12, DPP7, ERMP1, EIF1, NQO1, COPB1, SRSF6, ADAR, SEPTIN10, MCPH1, SOAT1, PSMD3, GSX1, VASP, DMD, ADRM1, NPLOC4, PALLD, TMED4, GCDH, INF2, ECI2, MT-CO2, CIRBP, LIN7C, MCAM, SEC62, SEPTIN11, DDB1, CAB39, AP2M1, ABI1, NEFL, CD38, ISOC1, CAND1, TRA2B, FXYD7, ACSS3, SART3, RAB3D, STT3A, EIF3G, IRGQ, ARPC4, AP3B2, POMC, PSMD6, FOLH1, TPD52L2, PDK3, TIMM13, RASIP1, FSCN1, MATR3, DAAM2, TNS3, PALS2, DNAJC19, ARF3, EMC7, H1-0, GGT7, ASPNAT, NCDN, COPB2, NSDHL, TMX2, HLA-C, UCHL3, GSDMA, ARPC3, GOLM1, RAB7A, MT-ATP6, OPTN, CPLX2, HDGF, EIF3I, RBMS1, DSC1, FBN1, RAP1GDS1, POTEJ, ACAT1, CDK18, COQ9, RBM14, ATP5MG, MCU, GRIK4, WDR7, NEDD8, GPC1, KRT8, ANXA3, ABR, PAFAH1B1, PHB1, LIMK1, RALY, VWF, ETFB, LCN1, AP2A1, MCCC1, TKFC, SERPINA3, MTSS2, OSBP, ZMPSTE24, RAB6B, PRAF2, TXNL1, TGM5, HSPB7, PTPRF, SV2B, APOBEC3H, IMPA1, LAMB2, SUMO2, HYOU1, LDHB, SRSF7, DPM3, ANK1, SRP54, RCC2, ASNS, ADD2, CCS, TMX4, PSD2, SEPTIN8, ATXN10, GPM6A, PRPS1, NUDT9, ARPC5, RAN, CD81, VPS16, SMPD1, TSPO, PSMD7, ARF5, HEBP2, RRAS, NPC1, IVD, OS9, CYP21A2, FLNB, UBE2O, CUL4B, SCO1, RBMX, CUTA, WNK2, MSI2, NFU1, ANXA11, PPM1A, FCSK, CCAR2, LZTS2, U2AF1, LMAN1, DUT, XPNPEP1, SET, RHOB, DAG1, MYLK, ATP9A, ELP1, RGS11, EIF3E, ACSL4, ECH1, UFC1, APMAP, FN3K, GLTP, PTGR3, MYH7, MYEF2, GSTT1, HMGB1, SMAP1, STX1B, AIMP2, JCHAIN, LAMC1, HBD, CNTN2, SETD3, TMED9, VSX2, AIF1L, MYH10, RAB9B, EMC2, CLIC1, LUZP2, OSTF1, DNM1L, GRIK5, GPAA1, PREP, UQCRH, MTX1, GLRX3, SNX2, DCLK1, DDX1, STAB1
